Gene lists read by software from the paper's tables and supplementary files (Rummagene). Names were converted to human gene symbols, whatever the organism studied; row order is not kept.

Genes (7): ACTB, MITF, RAB27A, SNCA, SNCB, SNCG, TYR
Column: cells-11-02087.nxml--Primer
Caption: as previously described [50]. For analysis, specific primer sequences for each gene were used (**Table 1**)  Oligonucleotide sequences and qRT-PCR conditionsACTBMITFRAB27ASNCASNCBSNCGTRP2TYR

Paper: PMC9265281
